Paper: PMC11655426
Source: Rummagene, which extracts columns of genes from supplementary tables. Genes are given as human symbols even where the study used another organism, and not in the table's order.

Column: WNAN-16-e2013.nxml-TABLE_3-Target_gene
Genes (6): CXCL12, EPAS1, KRAS, PLK1, STAT3, VAV1

Column: WNAN-16-e2013.nxml-TABLE_4-Target_gene
Genes (6): KRAS, MUC4, NGF, PLK1, SERPINH1, SNAI1
